Paper: PMC11215265
Gene lists read by software from the paper's tables and supplementary files (Rummagene). Names were converted to human gene symbols, whatever the organism studied; row order is not kept.

Column: mmc3.xls-uniCox-id
Genes (14): FLNA, MYH9, CD2AP, DSTN, ACTN4, ACTB, PDLIM1, MYL6, INF2, CAPZB, TLN1, FLNB, MYH10, IQGAP1
